Gene lists read by software from the paper's tables and supplementary files (Rummagene). Names were converted to human gene symbols, whatever the organism studied; row order is not kept.

Genes (6): IL2 EPB41 SPTA1 IL1A IL3 SPTB
Column: pone.0115856.pdf-0-Element_1

Paper: PMC4280117
